Gene lists read by software from the paper's tables and supplementary files (Rummagene). Names were converted to human gene symbols, whatever the organism studied; row order is not kept.

Genes (22): RAC2 IL7R DSTN BTG1 HCST RPS27 CD7 RGS1 CORO1A CD3D CYTIP CD3E CCL5 CD24 CD2 IL2RG SRGN CD52 NKG7 KRT19 TNFAIP3 CD69
Column: JCMM-28-e18549.nxml-TABLE_1-Tag

Paper: PMC11298315
